Paper: PMC7455498 (part 1 of 2)
Gene lists read by software from the paper's tables and supplementary files (Rummagene). Names were converted to human gene symbols, whatever the organism studied; row order is not kept.

Column: aaz5894_Table_S2.csv--Gene_Name
Caption: aaz5894_Table_S2.csv
Genes (2085): A2M, A4GALT, AADAC, ABCA1, ABCG1, ABCG2, ABHD11, ABHD16B, ABTB2, ACAP3, ACAT2, ACD, ACER2, ACKR1, ACKR3, ACKR4, ACOT2, ACP5, ACRBP, ACSF2, ACSL5, ACSS3, ACTA2, ACTC1, ACTN2, ACVR1C, ACYP1, ADA, ADAM19, ADAM22, ADAM32, ADAM8, ADAMTS4, ADAMTS6, ADAMTSL4, ADCYAP1R1, ADD2, ADGRA2, ADGRF5, ADGRG6, ADGRL1, ADK, ADM, ADM2, ADM5, ADORA2A, ADPRH, ADRB2, ADSS1, AFF2, AGAP4, AGAP6, AGER, AGRN, AGXT, AHRR, AK5, AKAP12, AKAP8L, AKR1B10, ALDH1L2, ALDH2, ALDH3A1, ALDH8A1, ALDOC, ALG10, ALG10B, ALOX5, ALOXE3, ALPK1, AMH, AMIGO1, AMMECR1, AMOT, AMOTL2, AMT, AMY2B, ANGPT2, ANGPTL2, ANGPTL5, ANK1, ANKRD1, ANKRD18A, ANKRD23, ANKRD30BL, ANKRD33, ANKRD36, ANKRD44, ANKRD53, ANKRD9, ANKS1B, ANKS3, ANLN, ANO2, ANO5, ANO9, ANXA1, ANXA3, AOC2, APBA1, APCDD1L, APLF, APLN, APLNR, APLP1, APOB, APOBEC3G, APOBR, APOL1, APOL3, APOL4, APOL6, APOLD1, AQP1, AQP5, ARC, ARHGAP11A, ARHGAP18, ARHGAP23, ARHGAP25, ARHGAP26, ARHGAP33, ARHGAP45, ARHGEF10, ARHGEF17, ARHGEF28, ARHGEF39, ARHGEF40, ARHGEF6, ARID3A, ARID3B, ARL11, ARL14, ARL4A, ARMCX2, ARRDC4, ARSD, ART4, ASAH1, ASB16, ASB9, ASIC3, ASNS, ASPHD1, ASPHD2, ASPM, ASS1, ATAD3B, ATAD5, ATF3, ATG9B, ATOH8, ATP1A3, ATP1B2, ATP2A1, ATP6V1C2, ATP8A1, ATP8A2, AUNIP, AURKB, AVIL, AXL, B2M, B3GNT2, B3GNT7, B3GNT8, B3GNT9, B4GALNT1, BAALC, BAIAP2L2, BAIAP3, BAMBI, BATF2, BCAS3, BCHE, BCL3, BDKRB2, BEAN1, BEST3, BEX5, BFSP1, BGN, BHLHE41, BHMT2, BIRC3, BIRC5, BLM, BMF, BMP4, BMP8A, BMPER, BNC2, BNIPL, BRCA1, BRCA2, BRI3BP, BRICD5, BRME1, BST2, BTBD19, BTG2, BTK, BUB1, C11orf91, C12orf75, C14orf93, C15orf62, C18orf54, C1QTNF1, C1QTNF6, C1R, C1RL, C1S, C1orf116, C1orf21, C1orf54, C20orf204, C2CD4A, C2orf66, C2orf81, C3, C3orf70, C4orf33, C5orf34, C6orf132, C6orf141, C6orf58, C8G, C9, CA11, CA4, CA8, CABCOCO1, CACNA2D4, CACNB1, CACNG6, CACNG7, CADM3, CALHM2, CALR, CAMK2B, CAPN3, CAPRIN2, CARD14, CARD19, CARD8, CARD9, CASK, CASP1, CATSPERE, CAVIN2, CBARP, CBLN2, CBS, CC2D2B, CCDC102B, CCDC136, CCDC152, CCDC154, CCDC169, CCDC17, CCDC18, CCDC28B, CCDC34, CCDC57, CCDC77, CCDC78, CCL1, CCL2, CCL7, CCL8, CCM2L, CCN1, CCN2, CCNA1, CCNA2, CCND1, CCNE1, CCNE2, CCNG2, CCNI2, CCNL1, CCNL2, CCNP, CCR7, CCRL2, CCSAP, CCSER1, CD101, CD200, CD207, CD24, CD274, CD34, CD36, CD37, CD38, CD40, CD69, CD74, CD79B, CD82, CDA, CDC14A, CDC25B, CDC45, CDC6, CDCA3, CDCA4, CDCP1, CDCP2, CDH11, CDK18, CDK19, CDK5R1, CDK5RAP2, CDK5RAP3, CDKL2, CDKN3, CDO1, CDON, CEACAM1, CEACAM19, CEBPA, CEBPD, CELSR1, CELSR2, CEMIP, CEMIP2, CENATAC, CENPE, CENPF, CENPI, CENPK, CENPL, CENPP, CENPQ, CENPT, CENPW, CEP112, CEP126, CEP128, CEP19, CEP68, CEP72, CEP78, CERS4, CETP, CFAP161, CFAP44, CFB, CFH, CFI, CFP, CGNL1, CH25H, CHAC1, CHAF1A, CHAF1B, CHEK2, CHRNA1, CHRNA10, CHST15, CHST6, CHST8, CHTF18, CILP2, CIMAP1B, CIMAP1D, CIMAP3, CIMIP2A, CIP2A, CIT, CITED2, CITED4, CKAP2, CKM, CKS1B, CLASRP, CLCF1, CLDN10, CLDN3, CLDN4, CLDN5, CLEC10A, CLEC1A, CLEC2B, CLEC7A, CLIC2, CLIP3, CLK1, CLMB, CLSPN, CLSTN3, CMKLR1, CMPK2, CNKSR3, CNPY4, CNTD1, CNTNAP3, COL11A2, COL14A1, COL16A1, COL17A1, COL18A1, COL1A1, COL1A2, COL4A1, COL4A2, COL5A1, COL7A1, COL8A1, CORO1A, CORO6, CPA3, CPAMD8, CPE, CPED1, CPLX1, CPM, CPNE5, CPNE7, CPQ, CPS1, CPXM1, CPXM2, CRABP1, CRABP2, CREB3L1, CREBZF, CREG2, CRISPLD1, CRISPLD2, CROT, CRTAC1, CRYAB, CRYBB3, CRYGS, CSAD, CSF1, CSF2, CSF2RB, CSPG4, CSPG5, CSRNP1, CSRP2, CST1, CST2, CST4, CTHRC1, CTNNB1, CTRL, CTSD, CTSF, CTSH, CTSO, CTSS, CTU1, CUX1, CX3CL1, CXADR, CXCL1, CXCL10, CXCL11, CXCL16, CXCL2, CXCL3, CXCL5, CXCL6, CXCL8, CXCR4, CXXC5, CYBA, CYP26A1, CYP26B1, CYP27A1, CYP2D7, CYP51A1, CYSLTR2, CYSRT1, DACT1, DAW1, DBF4B, DBP, DCBLD2, DCDC2B, DCLRE1B, DCN, DDAH1, DDI2, DDIAS, DDIT4, DDR1, DDR2, DDX11, DDX43, DDX51, DDX60, DENND2B, DENND2D, DERL3, DGAT2, DGCR8, DGKE, DGKG, DHCR24, DHCR7, DHRS7B, DHRS9, DHX58, DIPK2B, DKK1, DKK3, DLK2, DLL4, DLX2, DMGDH, DMPK, DMTF1, DNAH11, DNAH17, DNAH7, DNAH8, DNAJA4, DNAJB1, DNAJB5, DNAJC12, DNAJC28, DNASE2, DNHD1, DNM1, DNMT1, DNMT3B, DNPH1, DOC2B, DONSON, DPEP1, DPF1, DPH7, DRC11, DRP2, DSCC1, DSE, DSEL, DSP, DTX4, DUOX1, DUSP1, DUSP10, DUSP14, DUSP23, DUSP8, DYNC1I1, DYNC2H1, DYNLT4, DYNLT5, E2F1, E2F7, EBF4, EBI3, EBLN2, ECM1, EDA, EDN1, EDNRB, EFNA1, EFNB1, EFNB2, EFNB3, EFR3B, EGF, EGFL7, EGR1, EGR2, EGR3, EID3, EIF2B2, ELAVL3, ELFN1, ELK3, ELK4, ELMO3, ELN, EME2, EMID1, EMILIN1, EMILIN2, ENAM, ENDOD1, ENO3, ENOX1, ENTPD1, EPAS1, EPB41L2, EPHB1, EPHB4, EPHB6, EPHX2, EPPK1, EPS8, ERAP1, ERFE, ERMP1, ERRFI1, ERV3-1, ESM1, ESR1, ETNK2, ETV1, ETV4, ETV5, ETV7, EVI2B, EXOC3L1, EXOC4, EYA1, EYS, F11R, F2RL2, F3, FAAH, FAAP24, FADS3, FAM107A, FAM110D, FAM111B, FAM161B, FAM163A, FAM167B, FAM193B, FAM20C, FAM221A, FAM222A, FAM229A, FAM24B, FAM3D, FANCA, FANCB, FANCD2, FANCE, FANCI, FANCM, FAP, FASN, FAT1, FAT4, FAXDC2, FBF1, FBLN1, FBLN2, FBLN7, FBN1, FBRSL1, FBXL6, FBXL7, FBXO2, FBXO32, FBXO4, FBXO6, FCHSD1, FCN3, FDFT1, FER1L5, FER1L6, FERMT3, FGD4, FGF16, FGF18, FGF2, FGGY, FHIT, FHL3, FIGNL1, FILIP1, FIRRM, FKBP11, FKBPL, FLACC1, FLG, FLRT1, FLRT2, FLT1, FLT4, FLVCR2, FMN1, FMOD, FN1, FN3KRP, FNBP4, FNDC7, FOS, FOSB, FOSL1, FOXA1, FOXJ1, FOXM1, FOXRED2, FRK, FRZB, FST, FTCD, FUCA1, FXYD2, FXYD6, FZD2, FZD7, FZD9, GAA, GABBR1, GABBR2, GABRE, GABRP, GABRR2, GAD1, GADD45B, GADD45G, GAL, GALC, GALM, GALNT12, GALNT18, GALNT9, GAPDHS, GARIN1A, GARIN4, GARIN5B, GAS6, GBA2, GBP4, GBP5, GCLM, GCNA, GCNT1, GCNT3, GCOM1, GCSAM, GDAP1, GDF3, GDF5, GDF7, GDPD3, GDPD5, GEM, GEN1, GFAP, GFI1, GGA1, GGACT, GGH, GGT1, GGT5, GGTA1, GIGYF1, GIMAP2, GINS1, GINS2, GIPC3, GJA4, GJA5, GJD3, GLB1L, GLCCI1, GLIS3, GLMP, GM2A, GNA14, GNB3, GNG3, GNRH1, GNS, GOLGA7B, GOLGA8A, GOLGA8B, GOLPH3L, GP1BA, GPC2, GPIHBP1, GPM6B, GPNMB, GPR143, GPR146, GPR153, GPR160, GPR19, GPR3, GPR35, GPR62, GPR75, GPR85, GPRC5B, GPRC5C, GPRIN3, GPT, GPX3, GPX7, GRAMD2B, GREB1, GREM1, GRHL1, GRPEL2, GRTP1, GSDMB, GSTCD, GSTO1, GUCY1A1, GUCY1A2, GUCY1B1, H1-0, H1-4, H1-5, H2BC17, H3C1, H4C1, H6PD, HAAO, HACD4, HAGHL, HAND1, HAPLN1, HAPLN3, HAS2, HASPIN, HAUS8, HBEGF, HCRTR1, HDAC10, HECW2, HELB, HEMK1, HERC5, HES4, HES5, HES6, HES7, HEXA, HEY1, HEY2, HFE, HGD, HGF, HGFAC, HGS, HHIP, HHIPL1, HINT3, HIP1, HJURP, HLA-A, HLA-B, HLA-C, HLA-DMB, HLA-DPA1, HLA-DPB1, HLA-E, HLA-F, HLA-G, HLX, HMCN1, HMGA1, HMGA2, HMGCL, HMGCR, HMGCS1, HMOX1, HNRNPDL, HNRNPU, HOMER1, HOMEZ, HOXB5, HOXB9, HOXD4, HPDL, HPSE, HROB, HS3ST1, HS3ST2, HS6ST3, HSD17B14, HSPA12A, HSPA1A, HSPA1B, HSPA1L, HSPA6, HTR2B, HTR7, HTRA1, HTRA3, HUS1B, ICAM1, ICAM4, ICOSLG, ID2, ID4, IDI1, IDO1, IER3, IFI27, IFI30, IFI44, IFI44L, IFI6, IFIH1, IFIT1, IFIT2, IFIT3, IFIT5, IFITM1, IFNE, IFNGR1, IGF2BP3, IGF2R, IGFBP4, IGFBP5, IGSF3, IKBKE, IL11, IL13RA1, IL16, IL18BP, IL18R1, IL18RAP, IL1R1, IL20RB, IL27RA, IL32, IL33, IL34, IL4I1, IL6, IL7R, INHBA, INHBB, INKA1, INKA2, INPP5E, INSM2, INSR, IQCC, IQCN, IQGAP2, IQGAP3, IQSEC3, IRAK3, IRF8, IRGM, IRS2, ISG20, ITGA1, ITGA11, ITGA2B, ITGA7, ITGA8, ITGAM, ITGAV, ITGB1BP2, ITGB8, ITGBL1, ITIH4, ITM2A, ITPKA, ITPR1, ITPR2, ITPRIP, IZUMO4, JAK3, JAM2, JDP2, JMJD6, JPH4, JUN, KANK1, KANK2, KANK3, KBTBD7, KBTBD8, KCNAB1, KCNAB3, KCNC3, KCND1, KCNE3, KCNIP2, KCNJ15, KCNJ16, KCNN2, KCNN3, KCNN4, KCNT1, KCNV2, KDF1, KDM4D, KIAA0040, KIAA1217, KIAA1755, KIF11, KIF15, KIF17, KIF18A, KIF18B, KIF20A, KIF20B, KIF22, KIF24, KIF2C, KIFC2, KIT, KL, KLF5, KLF6, KLF9, KLHDC8B, KLHL15, KLHL17, KLHL3, KLK1, KLK14, KLK6, KLRG1, KNL1, KREMEN1, KRT36, KRT80, KRTAP3-2, KRTAP4-12, KRTCAP3, KYNU, L3HYPDH, L3MBTL1, LAG3, LAMA2, LAMB3, LAMC2, LAMP3, LAP3, LAPTM4B, LAPTM5, LASP1NB, LAT, LAT2, LAYN, LCAT, LCP2, LDB2, LDHAL6B, LDLR, LDLRAD2, LENG8, LGALS9, LGI2, LHPP, LHX4, LIMCH1, LIME1, LIMS1, LIMS2, LIN54, LIN9, LIPA, LITAF, LMBR1, LMTK1, LNX1, LOXL1, LPAR1, LPAR2, LPAR5, LRCH4, LRG1, LRIG3, LRMDA, LRP1, LRP4, LRP8, LRRC15, LRRC28, LRRC32, LRRC45, LRRC49, LRRC61, LRRC66, LRRC71, LRRC8C, LSM11, LSMEM1, LST1, LTA, LTB, LTB4R, LTB4R2, LTF, LUC7L3, LURAP1, LXN, LY6G5B, LY6G6C, LY75, LYG1, LYNX1, LYPD1, LYPD5, LYRM9, LYSMD4, LYST, LYVE1, MAD2L1, MAFA, MAFF, MAFK, MAGI2, MALT1, MAMDC4, MAN1C1, MAN2C1, MANBA, MANEAL, MANSC4, MAOA, MAP1A, MAP3K20, MAP3K7CL, MAP6D1, MAPK13, MAPK8IP3, MAPRE3, MARCHF1, MARCHF4, MARCKSL1, MASP1, MASP2, MAST2, MATCAP1, MATN2, MATN3, MCCC2, MCF2, MCHR1, MCM10, MCM2, MCM3, MCM4, MCM5, MCM8, MDH1B, MDM4, MECOM, MEGF10, MEIOC, MELTF, MEOX2, MFAP2, MFSD2A, MGP, MICAL1, MIS18A, MIS18BP1, MKI67, MKNK2, MKRN3, MLC1, MLIP, MMD, MMEL1, MMP1, MMP10, MMP11, MMP24, MMP25, MMP27, MMP8, MMRN2, MN1, MNMIP1, MOBP, MOV10L1, MPIG6B, MPP3, MPP4, MPZL2, MPZL3, MR1, MRAP2, MRC2, MRE11, MRI1, MROH6, MS4A15, MS4A6A, MSC, MSMO1, MSS51, MT1E, MT1F, MT1G, MT1H, MT1M, MT1X, MT2A, MTBP, MTCL1, MTCP1, MTFR2, MTHFD2, MTMR7, MUC4, MX1, MXD1, MXD3, MYADM, MYBL1, MYBL2, MYCL, MYCN, MYEOV, MYH10, MYH14, MYH3, MYH7B, MYO15A, MYO18A, MYO1H, MYOM3, MYORG, MYOZ3, MYPN, MYSM1, N4BP2L1, NAALADL2, NAGA, NALF1, NAV3, NBEA, NCAPG2, NCAPH2, NCF4, NCR1, NDC1, NDOR1, NEBL, NECTIN4, NEFL, NEFM, NEIL1, NEIL3, NEK10, NEK11, NEK2, NEK8, NEMP1, NEU1, NEURL1B, NEURL3, NFIA, NFKB1, NFKB2, NFKBIA, NFKBIE, NHLH1, NHS, NID1, NID2, NINJ2, NIPAL3, NKAIN1, NLGN3, NLGN4Y, NMNAT2, NMT2, NOD2, NOG, NOP2, NOP56, NOTCH3, NOX4, NPB, NPFF, NPIPB3, NPIPB5, NPL, NPPA, NPPC, NPR1, NPTX1, NPTX2, NPTXR, NPY2R, NQO1, NQO2, NR0B1, NR1H3, NR1H4, NR4A1, NR4A2, NR4A3, NRBP2, NREP, NRG1, NRG3, NRG4, NRXN3, NSUN5, NT5DC1, NTM, NTN1, NTN4, NTSR1, NUAK2, NUP35, NXF1, NXN, OAF, OAS2, OAS3, OAZ2, ODAD1, ODC1, OGDHL, OIP5, OLFM2, OLFML2A, OPHN1, OPTN, OR1L8, OSBPL7, OSGEPL1, OSGIN2, OSMR, OVCA2, OVGP1, P2RY2, P2RY6, PABIR3, PABPC1L, PABPC4L, PABPN1, PAIP2B, PALM, PALMD, PAPLN, PAQR4, PAQR8, PARD6G, PARP14, PARP9, PARPBP, PASK, PAXX, PBX1, PCDH7, PCDH8, PCDH9, PCDHB10, PCDHB12, PCDHB13, PCDHB14, PCDHB2, PCDHB7, PCDHGA2, PCDHGA4, PCDHGA6, PCDHGB3, PCED1B, PCLAF, PCNX1, PCSK5, PCYT1B, PCYT2, PDCD4, PDE10A, PDE1C, PDE4B, PDE4C, PDE6G, PDE7B, PDGFB, PDLIM1, PDLIM3, PDXP, PEAK3, PECR, PEG10, PEX11G, PFKFB2, PGAM2, PGAP4, PGF, PGP, PHGDH, PHKG1, PHLDB1, PI16, PI3, PIDD1, PIF1, PIGK, PIGN, PIGW, PIK3C2B, PIK3IP1, PIK3R3, PILRB, PIM1, PIM3, PIMREG, PITPNC1, PIWIL3, PKD1L1, PKHD1L1, PKMYT1, PKP2, PLA1A, PLA2G4C, PLA2G6, PLAAT1, PLAAT4, PLAC8L1, PLAC9, PLAT, PLCB1, PLCG2, PLEKHG5, PLEKHH1, PLEKHN1, PLEKHO2, PLIN4, PLK1, PLK3, PLK4, PLK5, PLLP, PLPP3, PLPP7, PLSCR1, PLSCR4, PLTP, PLVAP, PLXDC1, PLXDC2, PLXNA3, PLXNA4, PLXNB3, PLXND1, PM20D2, PMCH, PMM1, PNISR, PNLDC1, PNMA2, PNMA8B, PNN, PNPLA3, PNPO, POC1A, PODN, POLD2, POLG2, POMC, POU2F2, POU3F1, PPARG, PPFIA3, PPFIBP2, PPIH, PPP1R15A, PPP1R35, PRC1, PRCP, PREX2, PRICKLE2, PRIM2, PRKAR2B, PRKCQ, PRKG1, PROS1, PROX1, PROZ, PRR11, PRR22, PRR5, PRR5L, PRR9, PRRG2, PRRG4, PRRT2, PRSS12, PRSS3, PRSS53, PRTFDC1, PRUNE2, PSAT1, PSMB10, PSMB8, PSMB9, PTCH2, PTCHD4, PTGER4, PTGFRN, PTGIS, PTGS2, PTH1R, PTPN13, PTPRCAP, PTPRG, PTPRM, PTPRN, PTPRU, PTTG1, PTX3, PVRIG, PXMP4, PYCR1, PYGM, QPCT, QRICH2, RAB13, RAB17, RAB27A, RAB29, RAB39A, RAB3B, RAB9B, RACGAP1, RAD18, RAD54B, RAD9A, RAET1E, RAET1G, RAMP2, RAP1GAP2, RAPGEF4, RAPGEF5, RAPGEFL1, RAPSN, RASA4B, RASD1, RASL11B, RASSF10, RASSF4, RASSF5, RASSF7, RASSF9, RBFOX3, RBM44, RBP1, RBP5, RCOR2, RDH10, REC8, REL, RELB, REM2, RENBP, RFC2, RFC3, RFC4, RFX2, RGCC, RGL1, RGL4, RGS16, RGS2, RGS20, RGS3, RGS4, RGS7BP, RHBDF1, RHBDL1, RHOJ, RHOT2, RHOU, RHPN1, RIBC2, RIMS1, RIMS3, RIPK3, RMI2, RND1, RND3, RNF112, RNF125, RNF180, RNF20, RNLS, ROBO4, ROR1, RPA4, RPL36A, RPL39L, RPL3L, RPS6KA2, RPS6KL1, RRAD, RRAGD, RRM2, RSKR, RSRC1, RSRP1, RTKN, RTKN2, RTL1, RTL5, RTN2, RTN4RL2, RTP4, RUMY2, RUNDC3A, RUNDC3B, RUNX1T1, RYR3, S100A1, S100A14, S100A3, S100A4, S1PR3, SACK1G, SALL2, SALL4, SAMD12, SAMD14, SAMHD1, SAP25, SASS6, SCAMP5, SCAPER, SCART1, SCGB3A1, SCLT1, SCN10A, SCN1A, SCN3B, SCN5A, SCN9A, SCNN1D, SCPEP1, SCUBE1, SCUBE3, SDC1, SEC14L1, SEC31B, SELE, SELENBP1, SELENOM, SELL, SELP, SEMA3B, SEMA3C, SEMA3G, SEMA5B, SEMA6A, SEMA6B, SEMA7A, SENP8, SEPTIN4, SERINC4, SERPINA5, SERPINB1, SERPINB2, SERPINB6, SERPINB9, SERPIND1, SERPINF1, SESN3, SETBP1, SETD4, SETD6, SEZ6L2, SFN, SFR1, SGK1, SGO1, SGO2, SGSM1, SH2D5, SHC2, SHCBP1, SHF, SHISA3, SIAE, SIK2, SIRPB1, SIRPB2, SIRT7, SLC12A4, SLC12A5, SLC15A2, SLC15A3, SLC16A14, SLC16A4, SLC17A9, SLC1A1, SLC20A1, SLC22A31, SLC22A4, SLC23A1, SLC23A3, SLC24A1, SLC25A13, SLC25A22, SLC25A27, SLC25A37, SLC26A1, SLC26A6, SLC26A9, SLC27A1, SLC2A1, SLC2A3, SLC2A6, SLC2A8, SLC2A9, SLC30A1, SLC31A2, SLC34A3, SLC37A2, SLC38A5, SLC44A3, SLC44A4, SLC44A5, SLC45A1, SLC45A4, SLC46A3, SLC49A3, SLC4A5, SLC4A7, SLC5A10, SLC68A1, SLC6A15, SLC6A16, SLC6A4, SLC7A5, SLC7A8, SLC8A2, SLC9A3, SLCO1C1, SLCO2A1, SLCO2B1, SLFN5, SLITRK4, SMAD9, SMC2, SMC4, SMCO3, SMIM5, SMOC1, SMPD3, SNAI1, SNAP91, SNCAIP, SNTG1, SNX10, SNX22, SNX29, SOD2, SORCS2, SORT1, SOWAHC, SOX15, SOX17, SOX21, SOX8, SP140, SP6, SPACA3, SPACA6, SPARC, SPATA12, SPATA31H1, SPDL1, SPEF1, SPIN4, SPINK5, SPNS2, SPNS3, SPOCD1, SPON1, SPON2, SPOUT1, SPRN, SPRY1, SPRY2, SPRY4, SPSB1, SPTB, SPTBN5, SPTLC3, SQLE, SQOR, SRL, SRRM5, SRRT, SSPN, SSR3, SSTR5, SSX1, ST3GAL2, ST6GAL1, ST6GALNAC1, ST8SIA6, STAMBPL1, STAP2, STARD10, STAT1, STAT5A, STATH, STEAP2, STIL, STMN3, SUGCT, SUGP2, SULF1, SULF2, SULT1E1, SULT4A1, SUSD6, SUV39H1, SYBU, SYCP2, SYN1, SYNC, SYNE2, SYNPO, SYNPO2, SYT14, SYT15, SYT2, SYT7, SYTL3, TACC2, TACSTD2, TAF1C, TANC2, TANK, TAP1, TAPBP, TAPBPL, TAS1R3, TAS2R5, TBC1D4, TBX1, TBX3, TCAF2, TCAP, TCF15, TCIM, TCIRG1, TCN2, TEF, TEK, TENM2, TENT5A, TENT5B, TEPSIN, TESMIN, TET1, TEX19, TEX29, TFAP2A, TFF1, TFF3, TFPI2, TGFB3, TGFBR3, TGM1, TGM2, THAP10, THAP8, THBD, THBS1, THEMIS2, THOP1, THSD4, THSD7A, THSD7B, TIAM1, TIFA, TINCR, TIPARP, TIPE1, TK1, TLCD4, TLL1, TLR1, TLR2, TLR3, TLR5, TLR9, TM4SF18, TMC4, TMCO4, TMEM119, TMEM132A, TMEM144, TMEM156, TMEM158, TMEM184A, TMEM225B, TMEM229B, TMEM26, TMEM273, TMEM40, TMEM45A, TMEM86B, TMEM88, TMEM97, TMOD1, TMPRSS6, TMPRSS9, TMSB15A, TMT1A, TMTC1, TNFAIP2, TNFAIP3, TNFAIP6, TNFAIP8, TNFRSF12A, TNFRSF1B, TNFRSF25, TNFRSF4, TNFRSF8, TNFRSF9, TNFSF10, TNFSF13B, TNFSF4, TNFSF8, TNIP1, TNIP3, TNS1, TNXB, TOP3B, TOP6BL, TPBGL, TPD52L1, TRAF1, TRAIP, TRAM1L1, TRANK1, TRAPPC14, TRAPPC6A, TRARG1, TRIB1, TRIM36, TRIM45, TRIM52, TRIM54, TRIP13, TRMT1, TROAP, TRPM5, TRPV1, TSACC, TSBP1, TSC22D3, TSPAN18, TSPAN2, TSPAN4, TSPAN7, TSPYL2, TSSK3, TSSK4, TSTD1, TTC29, TTC32, TTC39A, TTK, TTLL3, TTN, TTYH1, TUBA1A, TUBA1B, TUBA1C, TUBB1, TUBB2A, TUBB2B, TUBB4B, TUBD1, TUBG1, TUBGCP6, TULP2, TVP23A, TXLNB, TXNIP, TXNRD1, TXNRD2, TXNRD3, TYMP, UBD, UBE2C, UBE2L6, UBE2S, UBXN11, UCP3, UHRF1, ULBP1, UNC13A, UNC5A, UNC5B, USHBP1, USP35, USP51, UST, VAMP1, VASN, VCAM1, VCAN, VDR, VGLL3, VIP, VIPR1, VRK1, VSIG2, VSIR, VSTM4, VWA1, VWA5A, WARS1, WDFY4, WDHD1, WDR76, WDR90, WDR97, WNT11, WNT4, WWC1, WWOX, XAF1, XIRP1, XIRP2, XKRX, XRCC3, XRCC4, XYLT1, YAP1, YDJC, YJEFN3, YJU2B, ZBED3, ZBTB16, ZBTB46, ZBTB8A, ZCCHC12, ZCCHC18, ZCCHC24, ZDHHC11, ZDHHC21, ZFHX3, ZFYVE28, ZGLP1, ZGRF1, ZKSCAN3, ZMAT3, ZMYND12, ZMYND19, ZNF117, ZNF185, ZNF257, ZNF273, ZNF274, ZNF276, ZNF296, ZNF365, ZNF366, ZNF367, ZNF385C, ZNF385D, ZNF418, ZNF423, ZNF467, ZNF486, ZNF514, ZNF519, ZNF554, ZNF563, ZNF577, ZNF598, ZNF671, ZNF678, ZNF692, ZNF703, ZNF714, ZNF736, ZNF774, ZNF789, ZNF829, ZNF841, ZNF85, ZNF883, ZNF93, ZWILCH

Column: aaz5894_Table_S4.xlsx-Both_shared_genes-angiogenesis_gene_sets-ALL_capital_letters
Caption: aaz5894_Table_S4.xlsx
Genes (484): ABCC8, ABL1, ACE, ACKR3, ACVR1, ACVRL1, ADAM12, ADAM15, ADAM8, ADAMTS1, ADAMTS9, ADD1, ADGRA2, ADGRB1, ADGRB2, ADGRB3, ADGRG1, ADIPOR2, ADM, ADM2, ADORA2B, ADRA2B, ADRB2, ADTRP, AGGF1, AGO1, AGO2, AGT, AHR, AIMP1, AKT1, AKT3, AMOT, ANG, ANGPT1, ANGPT2, ANGPT4, ANGPTL3, ANGPTL4, ANGPTL6, ANPEP, ANXA1, ANXA2, ANXA3, APELA, APLN, APLNR, APOH, APOLD1, AQP1, ARHGAP22, ARHGAP24, ATF2, ATP5F1B, B4GALT1, BCAS3, BECN1, BMP4, BMPER, BRCA1, BTG1, C1GALT1, C3, C3AR1, C5AR1, C6, CALCRL, CAMP, CARD10, CASP8, CAV1, CCBE1, CCL11, CCL2, CCL24, CCL5, CCN1, CCN2, CCN6, CCR2, CCR3, CD34, CD36, CD40, CDC42, CDH13, CDH5, CEACAM1, CELA1, CEMIP2, CHRNA7, CIB1, CLEC14A, CLIC4, CMA1, CNMD, COL18A1, COL23A1, COL4A1, COL4A2, COL4A3, COL4A4, COL8A1, COL8A2, CREB3L1, CRHR2, CRIPTO, CSPG4, CTNNB1, CTSH, CX3CL1, CX3CR1, CXCL10, CXCL12, CXCL17, CXCR2, CXCR3, CXCR4, CYBB, CYP1B1, CYSLTR1, CYSLTR2, DAB2IP, DCN, DDAH1, DICER1, DLL1, DLL4, DYSF, E2F2, E2F7, E2F8, ECM1, ECSCR, EDN1, EDNRA, EFNA1, EFNA3, EFNB2, EGF, EGFL7, EGLN1, EGR3, EIF2AK3, ELK3, EMC10, EMILIN1, EMP2, ENG, ENPEP, ENPP2, EPAS1, EPGN, EPHA1, EPHA2, EPHB1, EPHB2, EPHB3, EPHB4, EPN1, EPN2, EPO, ERAP1, EREG, ESM1, ETS1, F3, FAP, FASLG, FBXW7, FGF1, FGF18, FGF2, FGF6, FGF8, FGF9, FGFBP1, FGFR1, FGFR2, FGFR4, FKBPL, FLCN, FLNA, FLT1, FLT4, FMNL3, FN1, FOXC1, FOXC2, FOXJ2, FOXO4, FZD5, FZD8, GAB1, GATA2, GATA4, GATA6, GBX2, GDF2, GHRL, GHSR, GNA13, GPLD1, GPR4, GPX1, GREM1, GTF2I, HAND1, HAND2, HBEGF, HDAC5, HDAC7, HDAC9, HGF, HGS, HHEX, HHIP, HIF1A, HIF3A, HIPK2, HK2, HMGA2, HMGB1, HMOX1, HOXA5, HPSE, HRG, HS6ST1, HSPB1, HSPB6, HSPG2, HTATIP2, HYAL1, ID1, IGF2, IHH, IL10, IL17F, IL18, IL1A, IL1B, ISL1, ISM1, ITGA5, ITGAV, ITGB1, ITGB1BP1, ITGB2, ITGB3, ITGB8, JAK1, JAM3, JCAD, JMJD6, JUN, JUP, KCTD10, KDR, KLF2, KLF4, KLF5, KRIT1, LEF1, LEMD3, LEP, LEPR, LGALS3, LIF, LOXL2, LRG1, MAP2K5, MAP3K3, MAP3K7, MAPK14, MAPK7, MCAM, MECP2, MED1, MEIS1, MEOX2, MFGE8, MIA3, MINAR1, MMP19, MMP2, MMP9, MMRN2, MTDH, MYDGF, MYH9, NAA15, NDNF, NF1, NFATC3, NFATC4, NFE2L2, NGFR, NODAL, NOS3, NOTCH1, NOTCH4, NOX1, NR2E1, NR4A1, NRARP, NRAS, NRP1, NRP2, NRXN1, NRXN3, NTRK1, NUCLEOLIN, NUS1, OPTC, OTULIN, OVOL2, PAK4, PARVA, PDCD10, PDCD6, PDCL3, PDE3B, PDGFA, PDGFRA, PDGFRB, PDPK1, PECAM1, PF4, PGF, PGK1, PIK3C2A, PIK3CA, PIK3CB, PIK3CG, PIK3R2, PIK3R3, PIK3R6, PITX2, PKNOX1, PLAU, PLCD1, PLCD3, PLCG1, PLG, PLK2, PLXDC1, PLXND1, PML, PNPLA6, POFUT1, PPARG, PPP1R16B, PPP3R1, PRCP, PRKCA, PRKCB, PRKD1, PRKD2, PRKX, PROK1, PROK2, PTEN, PTGIS, PTGS2, PTK2, PTK2B, PTN, PTPRB, PTPRM, PXN, RAMP1, RAMP2, RAMP3, RAPGEF3, RASIP1, RBM15, RBPJ, RECK, RGCC, RHOA, RHOB, RHOJ, RNF213, RNH1, ROBO1, ROBO4, ROCK1, ROCK2, RORA, RRAS, RSPO3, RTN4, RUNX1, RXRA, S100A1, S1PR1, SASH1, SCG2, SEMA3E, SEMA4A, SEMA5A, SEMA6A, SERPINE1, SERPINF1, SETD2, SFRP2, SHB, SHC1, SHH, SIRT1, SIRT6, SLIT2, SMAD1, SMAD5, SMOC2, SOX17, SOX18, SP1, SPARC, SPHK1, SPRED1, SPRY2, SRF, SRPK2, SRPX2, STAB1, STARD13, STAT1, STAT3, STIM1, STK4, SULF1, SYK, SYNJ2BP, TAL1, TBX1, TBX20, TBX4, TBXA2R, TCF21, TCF4, TCN1, TEK, TERT, TGFA, TGFB2, TGFBR1, TGFBR2, THBS1, THBS2, THBS4, THSD7A, THY1, TIE1, TLR3, TMEM100, TNFAIP2, TNFRSF12A, TNFRSF1A, TNFSF12, TNMD, TSPAN12, UBP1, UNC5B, UTS2, UTS2R, VANGL2, VASH1, VASH2, VAV2, VAV3, VEGFA, VEGFB, VEGFC, VEGFD, VEZF1, VHL, WARS1, WASF2, WNT5A, WNT7A, WNT7B, XBP1, ZC3H12A

Column: aaz5894_Table_S4.xlsx-vascul_develop_genes-upregul-α1_RGDS-upregulated_gene_to_vasculature_development
Caption: aaz5894_Table_S4.xlsx
Genes (362): ACE, ACKR3, ACVR1, ACVRL1, ADAM12, ADAM15, ADAMTS1, ADAMTS9, ADD1, ADRA2B, AGGF1, AGO1, AKT3, ALDH1A2, AMOT, AMOTL1, ANGPT1, ANGPTL4, ANKRD17, ANTXR1, AP2B1, APLNR, APOB, APOE, APOH, APOLD1, AQP1, ARID1A, ARID2, ASB4, ATF2, ATP7A, B4GALT1, B9D1, BAX, BCAS3, BECN1, BMPER, BMPR2, BRCA1, BTG1, C3, C3AR1, CALCRL, CARD10, CASP8, CCL11, CCL2, CCL5, CCM2, CCR2, CD40, CDH13, CDH2, CDH5, CDX2, CEACAM1, CFLAR, CHD7, CHM, CIB1, CITED1, CLEC14A, CMA1, CNTRL, COL18A1, COL1A2, COL23A1, COL3A1, COL4A1, COL4A2, COL4A4, COL5A1, COL8A1, COL8A2, CREB3L1, CRIPTO, CTH, CTNNB1, CTSH, CUL7, CX3CL1, CX3CR1, CXCL10, CYSLTR2, DAB2IP, DCN, DCTN5, DICER1, DLL4, DYNC2H1, E2F8, ECM1, ECSCR, EDNRA, EFEMP2, EFNA1, EFNA3, EFNB2, EGF, EGLN1, ELK3, EMC10, EMILIN1, EMP2, ENPP2, EPAS1, EPGN, EPHB1, EPHB2, EPHB4, EPO, EPOR, ERAP1, ESX1, ETS1, FAP, FBXW7, FBXW8, FGF1, FGF2, FGF9, FKBPL, FLT1, FLT4, FMNL3, FN1, FOXC1, FOXC2, FOXF1, FOXO4, FOXS1, FUZ, FZD5, GJA4, GJA5, GLI3, GNA13, GPC3, GPER1, GPLD1, GPR4, GRN, GTF2I, HDAC5, HECTD1, HEG1, HES1, HEY1, HEY2, HGF, HIF1A, HIF3A, HPSE, HS6ST1, HSPB1, HSPB6, HSPG2, HTATIP2, HYAL1, ID1, IGF2, IL10, IL18, IL1A, IL1B, IMMP2L, ISL1, ISM1, ITGA5, ITGAV, ITGAX, ITGB1, ITGB2, ITGB3, JAG1, JUNB, JUP, KAT6A, KIT, KLF2, LEP, LEPR, LGALS3, LGALS8, LOX, LOXL2, LRG1, LRP1, LRP5, LTBP1, LYL1, MAP2K1, MAP2K5, MAP3K3, MAP3K7, MAPK14, MDK, MECP2, MED1, MEGF8, MFGE8, MIA3, MIB1, MMP19, MMP2, MMP21, MMP9, MMRN2, MYH10, NEDD4, NF1, NFATC1, NOTCH2, NOTCH3, NOTCH4, NPRL3, NR2E1, NR2F2, NRARP, NRP2, NRXN1, NTRK1, OSR1, PARVA, PBRM1, PCNT, PCSK5, PDCD4, PDE3B, PDGFRB, PECAM1, PIK3C2A, PIK3CA, PIK3CB, PIK3R2, PIK3R3, PKD2, PLAU, PLCD1, PLCD3, PLXDC1, PLXND1, PML, POFUT1, PPARG, PPIH, PPP1R16B, PPP3CB, PRCP, PRICKLE1, PRKD2, PRKX, PROK2, PROX1, PRRX2, PSEN1, PTEN, PTGIS, PTK2, PTK2B, PTK7, PTN, PTPN14, PTPRB, PTPRJ, PTPRM, PXN, RAMP2, RAP1A, RAPGEF2, RASA1, RASIP1, RBPJ, RECK, RHOA, RHOJ, RNF213, ROBO1, ROCK1, ROCK2, ROM1, RRAS, RSPO3, RXRA, S1PR1, SCG2, SEC24B, SEMA4A, SEMA6A, SERPINE1, SETD2, SGCB, SGCD, SGPL1, SHB, SHC1, SLIT2, SMAD1, SMAD5, SMAD6, SMARCA2, SMO, SMOC2, SNX17, SOCS3, SOD2, SOX4, SP1, SPARC, SPI1, SPRED1, SRPK2, SRPX2, STAT1, STAT3, STIM1, STK4, SUFU, SULF1, SYK, SYNJ2BP, TAB1, TBXA2R, TCF7L2, TEAD2, TEK, TGFA, TGFB1, TGFBR1, TGFBR3, THBS2, THSD7A, THY1, TIE1, TLR3, TMEM204, TMEM231, TNFAIP2, TNFRSF1A, TNFSF12, TREX1, TSPAN12, UBP1, UNC5B, UTS2, VASH1, VASH2, VAV3, VEGFB, VEGFC, VHL, WARS1, WARS2, WASF2, WNT2, WT1, YAP1, ZC3H12A, ZFP36L1, ZFPM2, ZMIZ1

Column: aaz5894_Table_S4.xlsx-vascul_develop_genes-upregul-Matrigel_RGDS-upregulated_gene_to_vasculature_development
Caption: aaz5894_Table_S4.xlsx
Genes (281): ACVR1, ACVRL1, ADAM12, ADAM15, ADAM8, ADAMTS1, ADAMTS9, ADD1, ADIPOR2, ADRB2, AGGF1, AHR, ALDH1A2, ANGPT1, ANGPTL4, ANGPTL6, ANXA1, ANXA2, ANXA3, AP2B1, APLNR, APOB, APOLD1, AQP1, B9D1, BAX, BCAS3, BECN1, BMP4, BMPER, BMPR1A, BRCA1, BTG1, C1GALT1, C3, CARD10, CAV1, CCBE1, CCL2, CCL5, CD36, CDC42, CDH13, CDH5, CEACAM1, CFLAR, CHRNA7, CITED1, CLEC14A, COL18A1, COL1A1, COL1A2, COL3A1, COL4A4, COL5A1, COL8A1, COL8A2, CRIPTO, CTH, CTSH, CUL7, CX3CL1, CXCL12, CXCR2, CYSLTR2, DAB2IP, DCN, DCTN5, DDIT3, DLL1, DLL4, DYNC2H1, E2F2, E2F8, ECM1, ECSCR, EFEMP2, EFNA1, EFNA3, EFNB2, EGF, EGFL7, EGR1, EGR3, ELK3, EMILIN1, EMP2, ENPP2, EPAS1, EPHB4, EPOR, ERAP1, ERRFI1, FBXW7, FGF2, FGFR2, FLCN, FLT4, FN1, FOXC1, FOXC2, FUZ, GATA6, GJA1, GJA4, GJA5, GLMN, GLUL, GTF2I, HAS2, HEG1, HES1, HEY1, HGF, HHEX, HHIP, HIF3A, HOXA13, HOXA5, HPSE, HS6ST1, HSPB1, HSPG2, HTATIP2, HYAL1, ID1, IFT88, IGF2, IL10, IL1A, IMMP2L, ISL1, ITGAX, ITGB1, ITGB1BP1, ITGB2, ITGB8, JAG1, JUNB, KAT6A, KIF7, KLF2, KLF4, KLF5, KRIT1, LEPR, LGALS3, LGALS8, LOXL2, LRG1, LRP5, LTBP1, LYL1, MAPK7, MDK, MEOX2, MIA3, MMP2, MMRN2, MTDH, MYH10, NEDD4, NFATC1, NFATC2, NFATC4, NFE2, NGFR, NKX2-5, NOS3, NOTCH1, NOTCH4, NR2F2, NR4A1, NRXN3, NTRK1, NUCLEOLIN, PAK4, PCNT, PCSK5, PDCD10, PDCD4, PDCD6, PDE2A, PDE3B, PDGFD, PDGFRB, PECAM1, PF4, PIK3CA, PIK3R3, PITX2, PKD1, PKD2, PLCD1, PLCD3, PLCG1, PLK2, PLXDC1, PLXND1, PNPLA6, PPIH, PPP1R16B, PRCP, PRICKLE1, PRKCA, PRKD1, PRRX1, PRRX2, PSEN1, PTGER4, PTGIS, PTGS2, PTK7, PTPRB, PTPRJ, PTPRM, RAMP2, RAP1A, RAPGEF3, RASA1, RASIP1, RECK, RHOA, RHOJ, RNH1, ROM1, RORA, RRAS, RSPO3, RXRA, S1PR1, SEC24B, SEMA4A, SEMA6A, SERPINF2, SETD2, SGCB, SGPL1, SHB, SIX1, SLIT2, SMAD6, SMAD7, SMARCA2, SMO, SOD2, SOS1, SP1, SPARC, SPINT1, SRPK2, SRPX2, STAB1, STARD13, STAT1, STIM1, SULF1, SYK, SYNJ2BP, TAB1, TBXT, TCF21, TEAD2, TEK, TGFBR3, THSD7A, THY1, TMEM100, TMEM231, TNFAIP2, TNFSF12, TSPAN12, VEGFA, VEGFC, WARS1, WNT4, WNT7B, YAP1, ZC3H12A, ZFP36L1, ZMIZ1
